Source: Rummagene, which extracts columns of genes from supplementary tables. Genes are given as human symbols even where the study used another organism, and not in the table's order.

Genes (228): GSTZ1 CAT HAL APRT D2HGDH PEPD HMGCL GCDH BCAT2 SCO2 COX20 GLYCTK BOLA3 AMT ACADS LMBRD1 ADSL SLC25A20 MTTP PFKM NADK2 CBS HIBCH PCK2 CPS1 MAT1A SLC37A4 FAH SDHD HADH INS HFE BTD ACADM MCEE DLD AUH UROS MOCOS CLPB RNASET2 ADK ALPL PRODH TRPM6 PHGDH COA5 MPV17 PCYT1A XYLT1 LPL PDHA1 GRHPR MPC1 ASL SLC46A1 ATP7B ALDH6A1 CPOX FLAD1 LIAS APOB ATP5F1D DCXR PET117 PCCA ENPP1 ABCC6 SLC19A1 GGPS1 GALC LCAT FMO3 ASS1 PRDX1 ACADSB PAH LDHD GAMT PLIN1 SLC30A10 CYB5R3 PEX1 FECH MCCC1 SUMF1 SUOX AIMP1 NANS TALDO1 GCK CLPX SEC23B PNPO GCSH MDH1 HPD MMUT CTSA DBT BAAT ARG1 MTRR SLC5A6 COX4I1 SLC6A19 PRPS1 DEGS1 ETFA ALDH18A1 SLC25A13 XDH SLC25A42 LCT COA6 COA3 DYM GUSB DMGDH PEX12 ETHE1 MVK SLC6A9 SLC7A7 SCO1 TACO1 HCFC1 GLA MGAT2 ACY1 ETFDH L2HGDH PSAT1 GGT1 UQCRC2 BCKDHB HSD3B7 OCRL HGD MOCS2 PCCB VMA22 ATP6V0A2 MOCS1 ALAS2 RPIA COX14 GLB1 MTHFR CTH GLDC SLC7A9 AGA TAFAZZIN HTRA2 AR GNE SLC10A1 DOLK SLC19A2 TREX1 DHFR SLC3A1 SURF1 GLUD1 NDUFC2 VPS33A GSS BCKDHA ECHS1 SDHA PHKA1 GALT OTC ETFB PIK3C2A SARDH GALNT3 ACSF3 NAGA APOE SLC25A19 BCS1L CA5A MTR HMGCS2 FH COX10 CYP7B1 COX8A IVD COX6A2 ALG11 LIPT2 XYLT2 G6PC1 NUP62 GATC AGL PYGM COXFA4 ABCD1 COX5A SELENBP1 COX15 ABCD4 PHKA2 SLC28A1 PHYKPL MECR PSPH SLC19A3 COX16 TKT LTC4S UPB1 TPK1 SDHAF1 PET100 MMACHC SHPK MLYCD VMA12 SLC52A3 INSR ST3GAL5 ALDH5A1 CPT1A
Column: pone.0331038.s001.xlsx-S1_Table-Approved_Symbol; pone.0331038.s002.xlsx-S2_Table-Gene; pone.0331038.s003.xlsx-S3_Table-Gene; pone.0331038.s004.xlsx-S4_Table-Gene

Paper: PMC12396656
